Source: Rummagene, which extracts columns of genes from supplementary tables. Genes are given as human symbols even where the study used another organism, and not in the table's order.

Genes (669): ABCA1, ABCB1, ABCB5, ABCC1, ABCC2, ABCG2, ACSL4, ACSL5, ACTB, ACVR2A, ADIPOQ, ADORA1, ADORA3, AGO2, AKAP12, AKAP9, AKT1, AKT2, AKT3, ALB, ALCAM, ALDH1A1, ALDH2, ALK, ALOX12, ALOX5, AMACR, ANTXR1, ANXA2, ANXA5, APC, APEX1, APOB, ARAF, AREG, ARID1A, ARRB1, ATF3, ATG5, ATM, AURKA, AXIN1, AXIN2, BAD, BAG1, BAK1, BAX, BBC3, BCL10, BCL2, BCL2L1, BCL2L11, BECN1, BIRC3, BIRC5, BLACAT1, BMI1, BMP4, BMP6, BRAF, BRCA1, BRCA2, BRIP1, BUB1, BUB1B, C10orf143, CA9, CACNA1G, CALR, CASP2, CASP3, CASP5, CASP7, CASP8, CASP9, CASR, CAV1, CCKBR, CCN4, CCNA2, CCNB1, CCND1, CCND2, CCND3, CCR6, CD248, CD274, CD34, CD4, CD44, CD46, CD80, CD82, CD86, CD8A, CDC25C, CDC42, CDCP1, CDH1, CDH2, CDK1, CDK2, CDK4, CDK6, CDKN1A, CDKN1B, CDKN2A, CDKN2B, CDKN3, CDX1, CDX2, CEACAM1, CEACAM3, CEACAM5, CEACAM6, CEACAM7, CFLAR, CHEK1, CHEK2, CHSY1, CLCA1, CLDN1, COX5A, CREB1, CRIPTO, CRP, CRYGC, CSE1L, CSF2, CSK, CSMD3, CTBP1, CTLA4, CTNNA1, CTNNB1, CTNND1, CTSB, CTSD, CXCL1, CXCL12, CXCL8, CXCR2, CXCR4, CYCS, CYP1A1, CYP1A2, CYP1B1, CYP24A1, CYP27B1, CYP2C9, CYP2E1, CYP3A4, DACT1, DAPK1, DCC, DCLK1, DDB2, DDIT3, DDX53, DHFR, DIABLO, DKK1, DLC1, DNMT1, DNMT3A, DNMT3B, DPEP1, DPYD, DVL1, E2F1, E2F4, EGF, EGFR, EGR1, EIF4G1, EIF5A2, ELAVL1, ENG, ENPP7, EP300, EPCAM, EPHA2, EPHA3, EPHB2, EPHB6, EPHX1, ERBB2, ERBB3, ERBB4, ERCC1, ERCC2, ERCC6, EREG, ESR1, ESR2, ETS1, EVL, EXO1, EZH2, EZR, FADD, FANCG, FAS, FASLG, FASN, FAT4, FBXW7, FCGR3A, FGF2, FGFR2, FGFR3, FHIT, FLCN, FLT1, FLT4, FN1, FOLH1, FOS, FOSL1, FOXH1, FOXM1, FOXO3, FOXP3, FPGS, FSCN1, FURIN, FUT3, FUT4, FZD1, FZD10, FZD3, FZD4, FZD6, FZD7, FZD8, GADD45A, GALNT12, GAPDH, GAST, GCNT3, GDF15, GLI1, GLI3, GNAS, GPA33, GPX2, GRB2, GREM1, GRP, GRPR, GSDME, GSK3B, GSTM1, GSTP1, GUCA2A, GUCA2B, GUCY2C, GUSB, GZMB, H2AC18, H2AX, HDAC1, HDAC2, HDAC9, HDC, HGF, HIF1A, HLA-A, HLTF, HMGB1, HNF4A, HOXB8, HPGD, HPRT1, HRAS, HSP90AA1, HSP90B1, HSPA4, HSPA5, HSPA8, HSPB1, ICAM1, ICOSLG, IDH1, IFI27, IFNA1, IFNA2, IFNB1, IFNG, IGF1, IGF1R, IGF2, IGF2R, IGFBP2, IGFBP3, IGFBP7, IL10, IL13, IL15, IL17A, IL1B, IL2, IL4, IL6, IL6R, ILK, IQANK1, IRS1, ITGA2, ITGAV, ITGB1, ITGB4, JAK1, JAK2, JUN, JUP, KAT5, KDR, KLF4, KLF5, KLF6, KMT2C, KRAS, KRT18, KRT19, KRT20, KRT7, KRT8, LAMC2, LASP1, LCK, LEF1, LEP, LGALS1, LGALS3, LGALS3BP, LGALS4, LGALS9, LGR5, LGR6, LIFR, LLGL1, LOX, LRP1, LRP5, LRP6, MACC1, MAP2K1, MAP2K2, MAP2K3, MAP2K4, MAP2K5, MAP2K7, MAPK1, MAPK10, MAPK14, MAPK3, MAPK8, MAPK9, MAPRE1, MBD4, MCC, MCL1, MDM2, MELK, MET, MGAT5, MGMT, MKI67, MLH1, MLH3, MMP1, MMP11, MMP12, MMP14, MMP2, MMP3, MMP7, MMP9, MPO, MSH2, MSH3, MSH6, MT-CO1, MT-CO2, MT-CYB, MT-ND4L, MTA1, MTHFD1, MTHFD1L, MTHFR, MTOR, MTR, MUC1, MUC12, MUC16, MUC17, MUC2, MUC20, MUC3A, MUC4, MUC5AC, MUC6, MUTYH, MYB, MYC, NAMPT, NAT1, NAT2, NCAM1, NCR1, NF1, NFATC1, NFE2L2, NFKB1, NFKBIA, NME1, NOD2, NOS2, NOTCH1, NOX1, NQO1, NR3C2, NRAS, NRP1, NTN1, NTS, NUAK1, ODC1, OGG1, OTOP2, P2RX7, PARP1, PCNA, PDCD4, PDGFD, PDGFRB, PDGFRL, PDPN, PECAM1, PHLPP1, PHLPP2, PIK3CA, PIK3CB, PIK3CD, PIK3R1, PIK3R2, PIK3R3, PIK3R5, PKM, PLA2G2A, PLAU, PLAUR, PLG, PLK1, PLK4, PMAIP1, PMS1, PMS2, POLD1, POLE, POLE2, POU2AF3, POU5F1B, PPARA, PPARD, PPARG, PPP2R1B, PRDM10, PRKCA, PRKCZ, PRKD1, PRMT1, PROM1, PROS1, PRSS1, PSG2, PSMA7, PSMB7, PTEN, PTGER2, PTGER4, PTGES2, PTGS1, PTGS2, PTK2, PTP4A1, PTPA, PTPN12, PTPN13, PTPRJ, PTPRT, PTPRU, PTTG1, PXN, QKI, RAC1, RAC2, RAD54B, RAF1, RALA, RALB, RALGDS, RARB, RASSF1, RASSF2, RB1, RECK, REG4, RELA, RET, RHO, RHOA, RNF43, ROS1, RPL6, RPS6KB1, RRM2, RUNX1T1, RUNX3, S100A4, SAT1, SELE, SELL, SELP, SEMA4A, SEPTIN9, SERPINA3, SERPINB2, SERPINB5, SERPINE1, SETD2, SETDB1, SF3A1, SFRP1, SFRP2, SI, SIL1, SIRT1, SLC16A7, SLC29A1, SLC2A1, SLC5A8, SLCO1B3, SLIT2, SMAD2, SMAD3, SMAD4, SMAD7, SNAI1, SOCS1, SOS1, SOX5, SP1, SPP1, SRC, SRSF6, ST14, ST6GAL1, STAT1, STAT3, STK11, STUB1, SULT1A1, SYNE1, TAGLN, TBX1, TCF3, TCF4, TCF7, TCF7L1, TCF7L2, TCOF1, TEK, TERT, TFDP1, TFF3, TGFA, TGFB1, TGFB2, TGFB3, TGFBR1, TGFBR2, TGM2, THBS1, TIAM1, TIMP1, TIMP2, TIMP3, TINCR, TJP1, TKT, TLR1, TLR10, TLR2, TLR3, TLR4, TLR5, TLR6, TLR7, TLR8, TLR9, TMEFF2, TMEM238L, TMSB4X, TNF, TNFRSF10A, TNFRSF10B, TNFRSF10D, TNFRSF1A, TNFRSF9, TNFSF10, TNS4, TOP1, TOP2A, TP53, TP73, TPBG, TPX2, TRIM28, TUBB2A, TUG1, TWIST1, TXN, TYMP, TYMS, U2AF1, UGT1A1, UGT1A6, UHRF1, UMPS, USP28, VDR, VEGFA, VEGFC, VEGFD, WIF1, WNT1, WNT10A, WNT10B, WNT11, WNT16, WNT2, WNT2B, WNT3, WNT3A, WNT4, WNT5A, WNT5B, WNT6, WNT7A, WNT7B, WNT8B, WNT9A, WRN, XIAP, XRCC1, XRCC2, XRCC3, XRCC5, XRCC6, YAP1, YES1, ZEB1, ZEB2, ZFP36L1, ZFP36L2, ZNF148, ZNF217
Column: KBIE_A_1857120_SM0821.xlsx-Sheet2-Description
Caption: Supplemental Material  Click here for additional data file

Paper: PMC8806321
